Paper: PMC7521118
Source: Rummagene, which extracts columns of genes from supplementary tables. Genes are given as human symbols even where the study used another organism, and not in the table's order.

Column: jadpro-10-4.nxml--Gene
Caption: mutations found in AML include FLT3 (37%), NPM1 (29%), DNMT3A (23%), and NRAS (10%; **Table 1**)  Common Mutations (≥ 5%) Found in Acute Myeloid LeukemiaFLT3 (ITD and TKD)NPM1DNMT3ANRASCEBPATET2WT1IDH2IDH1KITRUNX1MLL-PTD
Genes (12): CEBPA DNMT3A FLT3 IDH1 IDH2 KIT KMT2A NPM1 NRAS RUNX1 TET2 WT1
